Source: Rummagene, which extracts columns of genes from supplementary tables. Genes are given as human symbols even where the study used another organism, and not in the table's order.

Genes (20): COL1A2 CDCA8 CEP55 MKI67 E2F7 ASPM CDC20 KIF14 GAPDH DBF4 CLSPN ACTA2 PRR11 BRCA1 CCNB1 CDCA3 AURKA E2F8 MRTFB PLK1
Column: 417_2024_Article_6642.nxml-Table_1-Gene_names

Paper: PMC11868348
